Paper: PMC9305660
Source: Rummagene, which extracts columns of genes from supplementary tables. Genes are given as human symbols even where the study used another organism, and not in the table's order.

Column: Table_1.xlsx-Tabelle1-Unnamed_6
Caption: well as clinical data are shown in Table 1 and in more detail in **Table S1**  Click here for additional data file
Genes (18): RUNX1 TET2 ASXL1 TP53 PTPN11 IDH1 NF1 KRAS STAG2 U2AF1 SF3B1 IDH2 NRAS SRSF2 JAK2 WT1 DNMT3A BCOR
